Paper: PMC8995652 (part 2 of 3)
Gene lists read by software from the paper's tables and supplementary files (Rummagene). Names were converted to human gene symbols, whatever the organism studied; row order is not kept.

Column: Table_12.XLSX-Sheet1-geneNames
Caption: discovered 13 miRNAs related to infertility, including hsa-let-7b, hsa-mir-122, hsa-mir-1302, hsa-mir-133b, hsa-mir-17, and others (**Supplementary Table 12**)  MiRNA related to infertility  Click here for additional data file
Genes (2456): PCDHB10, CD5L, IL1A, MTCP1, DDX41, ZNF367, EVA1B, CLGN, ZNF45, OR51Q1, CDC25A, MGAT5B, CCKAR, RGS2, GPD2, RANBP3L, SPATA9, NUP210L, TMEM229B, PAGE5, PDZRN4, CBY3, CYP8B1, KNG1, LRAT, H2BC11, PRKACB, PON1, ATF7, DEFB129, ACSS2, H2BC26, CH25H, GUCA1C, MOGAT2, PHF1, OXGR1, PDE6H, OLFML3, KRABD5, OR2L13, SLC35D3, CDH26, NINL, CD93, ZFP1, MRO, NDUFA5, GPR101, MAJIN, SLFN11, FER1L5, SGO1, ATP4B, BEND4, GOLT1A, DSC3, POU1F1, MROH2A, PHF12, CRB1, HPN, FRS2, LRP2, MAB21L1, MANBA, KCNK10, FGB, C6orf15, DEFB127, STPG2, ATF4, IFNA6, TF, IL12B, CYP4F3, IL2, CDC20B, BEST3, RFX4, CER1, GABRG1, LRRTM4, MAPK3, PPDPF, ARL14, GALNTL5, ADRA2B, NLRP6, VWA5B1, RCC1L, PADI3, RALGPS2, SLC43A2, PTK6, KCTD9, DENND2B, XAGE1A, AKR1D1, TSGA10, MBD3L2, TMEM164, ZFY, GPR6, ERVW-1, ADCY8, NKAIN2, STX8, SERINC3, ST13, MXD3, CSTF2, SACK1H, AKAP4, KNCN, GABRA5, MALL, ACTL9, ARHGEF3, SHANK2, ATXN2, GCNT4, POLB, MT-ND5, GNPTG, CTSF, APCDD1, TRIML2, SP5, GRXCR1, CWF19L2, CRTC2, CENPL, HOXA13, LILRA5, GFAP, SCRN1, CSN2, LACRT, POMT2, IRS4, SLC35G3, KCNJ1, SLC22A12, GPR158, CCKBR, CDY2A, OR5AK2, ZNF783, HEPN1, TGM3, SLC25A35, NMBR, RSPO2, IL5RA, GRIP2, KLHL3, ADD2, ADAM30, OR52A1, TMCO2, CCL1, BMAL1, OLR1, STH, SPATA46, KRT2, ACSL6, HYI, ALDH1A1, KIF26B, PLS3, ZRANB1, SPIRE1, SYT4, LUZP4, PTOV1, PKHD1, USP46, TMEM169, PAX3, PCDHAC2, GKAP1, RPS15A, GPR78, GSC2, FAAP24, SLC17A2, WFDC11, CTCFL, SLC10A1, FAM221B, SUSD6, ZPBP2, FRMPD1, NOTUM, RBM17, URGCP, SASH1, TMEM156, UBR2, DDI1, KRTAP4-7, KLF16, POLN, PCDH11X, CZIB, FGF19, TBX22, CPLX4, LGALS16, NDUFB7, KLHDC1, STRN, OR1A2, CLEC2L, CTSD, GSX2, HBA2, RAG1, DTD2, LRRC7, KRT37, TAGLN3, SLC25A44, KIF26A, SMC3, CYP11B2, SPTA1, SLC6A15, BRIP1, CCDC180, ADAMTS1, CPA6, RLN3, WDR81, GLDN, MS4A3, GLRA1, SPHKAP, ATP4A, ABCB5, TMEM37, SLC10A2, SLC35F4, QPCTL, DCAF12L1, C3orf22, FAM181B, ANKRD1, NUTM1, BHLHE23, SYNE3, NEU2, SLC6A11, GARIN3, ATP6V0D2, FGF23, NRAP, HEPACAM2, KCNIP2, TBCD, MGAT5, TRPV3, ETV3L, ERG, SLC9A6, CCDC197, TMPRSS6, FLACC1, RGL1, CLEC3B, CDH17, GSTA5, REG3G, SRD5A2, ZFP2, ATPAF2, OLFM4, BSG, RNF150, AP1S2, ARID5A, ALLC, FRMD3, AMT, IZUMO1, SERPINA9, SVOP, NT5C1A, NHLRC2, RBMXL3, ZNF804A, ANKRD60, PDLIM7, TMEM182, DNTT, TICRR, C22orf23, PIP4P2, TMEM131L, EPHX2, TMEM43, PSMA8, SOX14, HK1, SPIC, DNAH17, CHRNA9, SLC22A13, RAPGEF3, GRK7, SPACA9, ZSWIM2, OR2S2, CDH20, APOL5, SART3, DTNB, SPP2, REX1BD, FKBP6, HTR1A, SERPINB12, OR12D2, CCNE2, GTF2A1, DEFB125, FOXD2, ANKRD30A, MTCH1, HNF4A, EEPD1, C2orf78, PAGE2B, TMC2, COCH, SGTB, CAPZA3, GDF3, IL22RA1, ARPP21, PASD1, FHAD1, NPFF, PAPOLB, FUT9, HOXC12, CLCNKB, HOXC13, ILK, BCL6, GSC, MIDN, UNC79, KRTAP9-8, PLA2G3, BACH1, ZFYVE9, SMAD1, CFAP43, ATP1B4, ACTN4, NXPE1, ABHD14A, ADCY1, SULT1B1, ISYNA1, OPALIN, DTNA, KXD1, RTL3, CCL16, CARD14, C1QL3, RETNLB, ZNF92, DCDC1, ZBED8, SYNPR, CCR4, CCR9, MAS1L, ARHGEF39, PNRC2, COL11A2, TRIM28, CATSPER4, OR5T2, LDHAL6B, TMEM272, ZNF804B, SI, ESPNL, CDCP2, RNF26, MYF5, ANKRD52, KNL1, ADARB1, SIX6, TIMM22, PAPPA2, MT-CO3, KRTAP4-2, WWC3, UBASH3B, TBC1D14, MAP3K15, CA6, RHBDD2, CBFA2T2, OR10T2, SYTL4, PTPN23, TENT5D, ERVV-2, MEIOC, BAD, POTEE, UNC13C, HSFY2, OTOGL, SYT7, SPAG16, CT47A11, SPANXN3, VN1R3, SLC38A1, WFDC9, SLITRK2, GABRD, KLB, HSD3B1, ADGB, TAGLN, ZNF770, NKAIN3, DDC, ALOX15, CCDC39, COMT, FANCD2OS, CAPN9, ATP6V0A1, FAM50B, IMPG2, MAOB, FAN1, GRAMD2B, FRMPD4, TIMP1, CMKLR2, LAMB2, PPT2, MRNIP, AFG2A, SPIN4, SACK1C, NLRP11, RHOG, EXT2, RBP1, KLRG2, OR7C2, B3GALT2, ECSIT, OR5AP2, FKBP10, RTN4, OLFM3, NHERF4, SLC41A2, ATP6V1G3, UBE2I, PLA1A, CCDC150, CCDC83, CRYZL1, ILF3, ANKHD1, HNRNPUL1, NRDC, KCNV1, ALDOA, NECTIN1, SYT12, TECR, CFAP47, LHFPL1, TLR10, SLC16A2, CAPN3, H4C16, ALOX12, PKD2L2, ZFP30, TRIM60, TMPRSS15, FSIP2, ADGRL1, SIRT1, SLCO6A1, HPS4, BANF2, RBM33, ZNF280D, TTLL6, ANKS1B, PRTFDC1, SH3BGRL, CBLN1, NOXRED1, NDST4, NDUFS4, DEUP1, HTN1, LARP7, CXorf51A, CAGE1, NAP1L3, C1orf226, UBAP1, CPLANE1, C10orf90, EPPIN, LGALS3BP, TEX14, CAPN12, SYT10, BBS4, TACR1, CNTF, GPS1, OR11G2, TAS2R39, MCRIP1, ADRA1A, MEIOB, MYO3A, ELAVL3, C4orf46, EN1, DLST, P2RX6, NLRP8, OTUD3, GSTT4, FABP6, CCDC196, NKX2-2, CADPS, PDZD9, FTO, KLHL9, CRTAP, FAM90A1, CD81, MCF2, FOSB, FAM53C, PGK2, RBCK1, XIRP2, HTR2B, CRYBB3, OR4A15, HMCN1, SRPX, SPATA31H1, IFITM3, PDCL2, PSG7, PYGO2, PIWIL3, GPR39, SLC28A3, SPAM1, GCSAML, ALOX12B, COX4I1, HUNK, HTR5A, FBLN1, POU4F3, OR2J2, CEACAM3, SYT16, FGF13, OTULIN, ADCY4, EGFLAM, STRIP1, USP11, GPR83, CRH, SIGLECL1, DTHD1, FABP12, SPATA4, KRTAP17-1, DLL3, SOFU1, CD200R1, BTBD2, SPMIP2, SERPINC1, BTBD9, CD101, HTR1F, VAT1, RMP64, SCARF2, S100A7A, SCN11A, TTC39A, MTNR1A, IFNB1, EQTN, GJA9, AAR2, KCNJ4, HVCN1, PDLIM4, GDPD2, ABCB11, AFM, FIRRM, DCHS1, IGF2BP1, OR2W3, AXDND1, GLRA2, PLPPR3, CACNG2, CHMP2B, MRPS2, CHRNB1, KIF19, LCE1E, OR4C3, CSDE1, FANK1, AMZ1, SZRD1, ESPN, GNRHR, TNFSF4, C19orf67, TFAP2A, GALT, MORC3, CD320, RBMY1E, WBP4, TERB1, LRP2BP, HTR3C, IFNA10, GJB5, GKN2, IRF7, PPP2R5A, SLC5A7, VXN, C7orf33, EVI5, LHX4, NOX3, B3GALT5, SHOC1, TERB2, SPMIP3, SGCZ, CLASRP, NLRP13, STARD6, IFNW1, SLN, SPEF2, KRTAP4-9, PCDHGB1, MPRIP, COQ10B, DIPK1B, SERPINB11, SLC7A14, TAS2R1, IL1RAP, CNTNAP3, TRPC7, KRT77, SLC1A3, REC114, MAGEA1, SCG3, GOT1L1, DDRGK1, PRR5, LRIT2, CCN6, TAS2R7, LRRC27, SCN1A, SLC10A7, PRSS53, TEX36, CLEC12A, CUL3, RNASE8, UNC13A, AEBP2, LYPD1, NENF, BARX2, BCL2L14, TRIML1, KRTAP9-2, TMEM158, DLX2, FREM3, CDK4, PAGR1, DNAH9, NR2F2, WNT8A, TSSK6, ZNF526, RASSF5, TTC5, CRYAA, DRC2, MED12L, ACRV1, DMTF1, PCDH11Y, LANCL3, GABRR1, FATE1, MTNR1B, PHF7, RAP2C, CYP2C8, RBM47, DCC, PLSCR2, OR13C4, ADGRG4, AGMO, TANC2, SMYD1, BARX1, INAVA, SGCD, SLC45A2, RAVER2, IL20, NEGR1, OMA1, CNOT12, OPN5, STAT6, CBLL2, OGG1, TRIP6, ELOVL2, ENAM, RPS4Y2, PALM2AKAP2, UGT2A3, LARGE1, KLHL1, TESK1, RACK1, MBOAT4, CFHR5, TPTE, HOXC8, TACC2, PRDM12, DRG2, VIL1, GTPBP1, DSPP, SF3A1, MYH1, DMPK, WNT7B, CCDC171, HELB, LYG2, PFDN5, CCDC190, CDKN2B, NXPE4, GPR82, MBLAC2, MTBP, H2AP, MRGPRX3, SLIT1, SEMA6D, PCDHGB3, OPRL1, TMPRSS11F, F13B, KAT2A, SPANXB1, LMNTD1, CFAP46, FABP7, PDE4A, CBX2, KLHL33, KCND1, MOK, NHLH1, GARIN2, KCTD6, PLEKHG7, DSG4, LEP, LIN28B, HYAL4, FCN2, EPHA3, FAT3, KCNA6, EPS8L1, NKX2-1, ADGRG6, PLK4, PIGP, NDUFAF2, DCUN1D4, CCDC34, NCAN, SOS2, DEFB119, ZCCHC24, PDE6C, SLC5A8, PDE4DIP, ADAM18, AHDC1, RFPL1, BDNF, SLCO1A2, BBLN, SPMIP5, APOC3, OS9, TMPRSS11B, MAS1, SAP18, EYS, SERPINA11, ADM2, DPYSL5, ALX4, EPHA8, TTPA, OR4K17, SV2C, NR2F1, RNF175, RNF146, AGXT2, ZNF692, PRSS58, MYNN, FGF21, LPO, RPL28, VN1R2, GPR26, TMEM202, PADI1, RNF32, ANKRA2, HYDIN, CD1D, DAPL1, RIPPLY1, MPP4, TRIM15, COL19A1, XAGE2, DAOA, KIRREL3, ALMS1, MBP, KCNK2, SPECC1L, TFAP2D, PLCD1, BEND5, TMEM8B, KCNJ10, FEZF2, KCNQ3, GCNT1, KCNJ11, KCNA1, ROR2, TMEM123, BPY2B, ZNF503, TMEM72, PHOX2B, AKAP5, GJD4, PON3, VEGFB, PNPLA7, CLDN2, MMS22L, S100G, EMP1, PPP1R15A, SERINC4, RGS5, MAPK8IP3, MROH9, CSRP3, SOX6, NEK11, CCDC92, INSL4, XPC, BCL2L2, CUX2, CLRN1, SLC26A6, NLRP4, KCNC1, SLC9A2, PSG6, DNAH8, REG1A, GRM1, DNAJC6, S1PR3, RAD21L1, SAGE1, MAF1, CES2, USP34, KIF2B, ME1, CIROZ, ABI3BP, EXOC6B, XYLB, IRF2BP1, CACNA1E, CYP4F22, SNF8, HSD17B13, EIF4E, TNFRSF13B, CPNE9, SRSF11, NBN, CCDC25, KCNK18, IL31, SLC5A10, RPF1, GALNT13, HEXA, AQP4, SCML2, APH1B, MXI1, BNIPL, MYPN, EIF2B1, NCAPG, CFAP57, SLC9A3, KCNB2, OTOA, TBX20, CCR8, IFT81, FAM9C, PGA3, TDRD1, SLC68A1, CHRNE, MYPOP, CD300LD, OR8K3, RPH3A, ASB4, CALML5, KANK1, C16orf46, CYP46A1, F2, NME9, CRISP1, TRIM31, KDSR, HNMT, MS4A12, TRIM43, GRK1, PABPC1, LHX2, RPP21, NETO2, NAA30, UTY, GP5, CST8, DSG3, SP7, TDRD6, MAGEA4, NYAP1, C16orf89, KCNA3, MSH4, NAA25, ETS2, GABRA1, THRSP, NDUFS7, GCM2, PPDPFL, SPATA31E1, RNF17, ZDHHC7, GABRG3, CD80, DMRTB1, TAS2R3, SMIM9, TJAP1, PNLDC1, ULK2, ACTL6B, ZNF641, RPUSD4, UBQLN3, TRPA1, SLC25A27, LHCGR, IQCH, CNRIP1, VPS13C, LILRB5, FBP2, SELENOM, LRRTM3, LMAN2L, TFDP3, DDX4, PSKH2, PRAMEF1, EEF1A1, MS4A6E, VHLL, STPG4, WNT3A, HCN1, UBE2R2, WBP2NL, TCIRG1, B4GALT7, IL1RAPL2, GLG1, ADAM2, MUC12, NRSN1, PLPPR1, SUCNR1, CNBD2, KLF6, PLPP3, KCNH7, KBTBD12, POU2F3, AAMDC, LECT2, PNPLA1, TECRL, EDN2, PIK3AP1, ZNF10, CNTNAP4, IGFBP5, SLC29A1, UBQLN2, DPPA5, PPP1R42, BPIFA1, NOCT, NETO1, TAAR6, ATP6V1F, CLDN12, ZNF25, NEU3, SCAF1, MCF2L2, SLC36A2, PCDH15, SPAG1, PIN4, MLF2, EIF3L, CRYGB, SBDS, OTOL1, COL15A1, TRIM55, TMEM132D, ADGRF5, TNFRSF10D, GPX4, VPS28, SPDYA, MYH8, SAMD15, TIGD1, MYL1, ASB17, SUPT4H1, ZSCAN26, BAG4, POLR2I, NPFFR2, CELF5, NRG4, SSTR5, POU3F3, ABO, LCE1B, HNF4G, DVL1, WNT9A, CEP128, CERS3, ZNF90, HDAC5, AKR1E2, RUBCN, TOM1L2, UNC80, BPIFC, SCAND3, ZBTB33, PPP2R1B, OTOR, CCR3, PRM2, CT83, TMEM44, KCNG2, TAS2R8, CIMIP4, FGD5, FAM47B, CHMP4B, NEUROG2, PCDHB1, HTN3, ANGPTL3, MMP13, TPM2, CELF1, EIF1AY, OTP, TEX26, PCDHAC1, EGR2, SNTN, ARMCX4, RPL4, CFAP95, NAA15, SHCBP1L, TMEM213, GSDMC, GSTA3, TMT1A, SLC17A4, PRSS2, FMO3, SPATA17, GBX1, RIMS1, EDDM3B, JUN, MARCKSL1, SGTA, UNC5D, OR7A10, TGM4, ZP4, ARRDC2, ERICH6, PDE3A, ITGB6, CCER1, ADIRF, KRT12, DAAM1, RASD1, CCL7, LYZL2, FSTL5, SHISAL2A, GINS1, TRAFD1, USP26, ADCYAP1R1, LRTM1, MZF1, SPRY2, IBSP, CALCR, C14orf39, DYNAP, NYAP2, GPR85, BAG6, AGBL4, BFSP2, WFDC13, ACTA1, FAM24A, FDXACB1, VPS72, TPPP, ZRANB2, ANKUB1, RRAS, OR1A1, SHC2, TRPM8, PDE1C, ZNF222, C3orf18, RANBP10, LUZP2, SLC22A24, GEM, GRM5, TREML4, MSRB1, TEX44, FSAF1, NFIA, LMOD3, SPRED2, ELAVL2, TIFA, MCM9, PCED1B, MECP2, FEZ2, MYH4, OR7D2, TVP23C-CDRT4, ISL2, ZFYVE27, CLEC5A, PAGE4, SOHLH1, C10orf53, GPR174, AMELX, ITGA7, FN3KRP, SLC19A3, OR8G1, CLEC2B, SLC38A4, WDR17, SSX7, AVPR1B, ACTL8, HS3ST5, KRT72, EFCAB3, RPTN, ADAMTS3, IL24, DNAJB7, GABRB2, PRPF40B, ZHX3, SLC2A2, NXPH2, CPQ, COL4A6, DUSP21, IGF1R, PIWIL1, MMP8, HBA1, SELENOV, SMC1B, DISC1, H2BC1, FCRL4, RBM5, NCAM2, LCAT, GDI1, RBBP5, OR2A14, ZAR1, ADIG, MYO3B, CCNB1IP1, ECE2, EPX, CLSPN, SLC7A11, GPAM, FGF16, OPRPN, TMEM225, CTXN2, DEFB126, MSMB, GARIN6, TSPYL6, PIN1, OR1Q1, GRIN2A, NPSA, RPL29, KRT75, S100A5, CHD2, SLC6A1, RNF133, TAS2R4, SLC22A25, NAXE, CFAP299, SLC38A9, GUCY2D, FNDC8, CBY2, EPGN, MAGEA11, TBX4, KLK15, SLC22A8, WFDC12, ADRB1, ANKRD62, CT45A1, KIF6, DCHS2, FNIP2, POLR1B, SORBS3, ABHD16B, FAM163A, BEND2, OR10R2, GJA8, TRIM26, EAF1, PPIL6, TMPRSS11A, PNLIP, ARHGAP36, BMAL2, OR1L4, SOD3, TSSK2, ATAD3A, ZNF286A, NCF4, TNFSF11, CLEC4C, KLHDC10, CITED2, ZNF708, ANKS4B, SLC9C1, MOB3B, ZIC3, WDHD1, C11orf68, CSPG5, DMC1, TRPC5, ADAM29, REG4, SCUBE3, NCK2, MBOAT2, SPATA7, MAN2A2, FABP5, MBD3L1, FBXO39, ZP1, CSMD2, MACROD2, SLC4A4, DMRT1, ACOXL, PUS7L, MDP1, VPS4A, NR6A1, HOMER1, IL5, PDILT, KRT78, DCT, C6orf58, B3GNT4, DLX1, ARL15, UNC93A, HORMAD2, ZNF536, PYDC1, EFNA3, FABP2, TMEM129, KEL, ZNF250, NEU4, DEFA1, INTU, H1-8, IL22, FLG, SAMD5, FRMD8, VSTM2B, SLC12A1, RTP3, C6orf52, CDHR4, ADAMTS12, HSDL2, GPCPD1, FAM170A, GPNMB, CAMK4, IFNG, GPR132, ECT2L, POLM, KLRF2, SLC41A1, PAGE1, CAPN8, ASZ1, SENP6, MT-ND4, KRT6A, VASH2, FSHB, TBL1X, NT5C1B, ZNF81, APLF, CR1, DEFB106B, PGBD4, C3orf49, SLC17A1, CABP2, OSR2, NDUFA3, TPH2, LHX5, EPHA6, CCDC27, KCTD4, LRGUK, WNT8B, ANXA10, NDUFV1, GPR141, RTN3, FHIP1A, IQCF6, ADPGK, MAP10, CALD1, CARD18, MTX3, ATL2, HOXB1, OR5P3, RAB6B, VN1R4, SLC26A8, CCDC186, OR2B2, RABEPK, ULBP3, SLC9C2, ABHD12B, HTR6, MYO1H, ZCCHC2, TEX35, TGFA, KCNS1, ANKRD49, OLAH, KRTAP3-2, IFNL3, SLC17A6, UBL3, RBMY1B, MC4R, RB1CC1, GABARAP, CERS2, FOXO4, CSDC2, CCDC172, CCDC60, FBXO40, EIF4H, KRT38, PSG8, JADE3, REDIC1, PNLIPRP1, DEPP1, CYP19A1, CAMKV, APOF, CLDN19, RANGRF, WDR72, OR51B2, OR2T8, SEPTIN4, GC, RBMXL2, H3C7, UPK2, ATAD5, LSM14A, SYN2, GPRC5D, KCNQ2, HOXC11, ANAPC1, ZNF415, SPZ1, DEFB118, TEX19, CST9L, NKRF, CPT1B, CYLC1, ANKRD31, ACTN1, CYLC2, TRIM36, EMP2, AGK, CLEC14A, ARHGEF38, TMEM176A, PPP1R16B, NLN, PRB1, EFHB, DENND4B, BRCA2, SCUBE2, PTGES, MBTPS2, RALYL, NPHS1, A2M, POLH, PPP4R3C, ADAM7, PAX2, XPO5, ATP13A5, CLK3, GJD2, GJA10, OR1F1, EMILIN1, PRKG2, ATP6V0C, RHBDD1, TNFSF18, ZNF449, MIB1, DSC1, PHF3, SUPT7L, PRG3, NES, PEX6, TRIM54, PTPN22, COL25A1, ACTA2, WNK3, CNGB1, TRAPPC3L, CDH7, AMPD1, KRT16, TLL2, CHRM2, LIN28A, ISX, CLDN23, POLDIP3, WBP1, SACK1B, HAO2, CARNMT1, IKZF3, CIP2A, NR4A1, SQSTM1, PRSS38, BTG4, GABRG2, DPPA2, MOBP, ALDH7A1, DEFA4, OR5P2, ABCC11, GPC4, CORO1B, KDM5C, ODF1, ZC2HC1C, AWAT1, ARFGEF3, ZNF844, TMEM240, PPP4R4, TMEM108, ACD, UBE2U, MYT1L, IGIP, CAMSAP2, ODAPH, COL20A1, CDH4, LOC728392, CIDEA, TTL, DDX53, LPAR6, MT-CO2, CLCA2, OSBPL11, CALHM3, PSG1, PEX12, VWC2L, MCHR2, ZNF337, SLC12A5, CLDN16, TYW3, PCDH1, RXFP4, ABCB4, CCDC73, ACSM2A, C9orf153, CNTNAP5, ARAP3, FBLN5, C1orf105, TEX11, HHLA2, EPHB1, DNAH14, ACSBG1, MTMR3, SERPINA2, ABHD10, CDK5RAP3, NLGN2, PALM, TMPRSS12, ROCK1, ELAVL4, GAPDHS, SPX, OR4D5, KRTAP12-1, GAS2L2, DVL2, CIZ1, LHFPL5, MAPKAPK3, GYPB, RND1, MMRN1, FGF8, LYZL4, LCE2B, RTP5, BPIFB3, ZFHX3, ADGRF4, OR13D1, SNORC, SHISA2, OR2F1, BPIFA3, NBPF3, NDST3, PKN2, SLC12A8, SYT9, OOSP2, SCN9A, ZNRD2, TNP2, PCDHGB7, PROX2, TEDDM1, GABRA3, KCNH5, FADS1, MUS81, LHX3, ZNF560, ANKRD7, TDG, SIGLEC1, FANCD2, RAP2A, AOC2, TMC3, POU4F2, KCNJ6, FNDC9, TEKTL1, NINJ1, ACMSD, TSHR, TAFA1, DMP1, CPT1C, TEX12, IQCF1, SPINK6, FSCB, ITGA10, ELSPBP1, PSMD1, PKD1L3, HAS1, SLC35B2, SLC4A10, SCP2D1, H2AC16, OR4K1, SEMG1, TRDN, ZFP42, PHYKPL, ASXL1, RPS3, NDN, SPPL2B, TLL1, SSX2, CYP2C19, CDRT15, GARIN5B, STARD9, KRT83, MYLK, USPL1, EREG, KRT6B, TM7SF2, FMNL3, YWHAH, TAS2R40, MYO9A, LIPF, LRTM2, EPHX1, NEUROD4, KRT26, ACYP1, CHKB, JSRP1, PILRB, STON1, ADGRA2, BPI, PWWP3B, FHIP1B, DNAH7, TRPV5, ACP2, OR2M2, CLK1, KLHL32, PROCR, MAOA, ALPK2, POMGNT2, LCA5, CFHR1, RAB24, ANKRD30B, GRIK4, OR2A25, KRTAP13-1, ARIH2, CYSLTR1, NKX6-1, AP1M1, THBS3, CCDC54, ZNF580, CCDC8, SLC4A11, HNRNPH3, TAS2R20, BMERB1, UCP1, FGF11, MATN2, SYCP1, APOBEC1, MTMR8, OR3A3, SPACA7, GPRC6A, TCEAL3, ODF2L, MDC1, C9orf57, FYCO1, EPYC, POLRMT, GNL1, ANO8, CDKL4, PPP3CB, SFRP5, SERPINB13, STK31, LRRC39, ARMC3, PTGDR2, SDR16C5, KRTAP4-3, POLG2, AKNAD1, SCG2, SULT2A1, MMP20, ACTR5, DQX1, SPATA12, ZPLD1, DMRTC2, BPIFB6, SERPINB10, ARHGEF6, ELF5, CPNE6, CCT8, MYADML2, PMP2, VSTM2A, ZNF358, AKAP14, ASB11, LRRN4, CTBP2, INAFM1, DPPA4, ZIC1, SENP7, MEPE, INSL6, DCST1, KLK11, LAMB4, FAM13C, TSPAN19, MAGEA9, POLE, GARIN4, ZNF829, SPANXD, PI4KA, YEATS2, AGXT, NLGN3, CPN2, TMEM74, PARL, PCDHGB6, NAPB, TGIF1, DIAPH2, FRG2, FGF5, DMRT2, PAQR9, KCNG4, PPP3R2, TBX5, ADAM22, COL2A1, LRRC57, STRA8, H2BC15, OR56B1, HRH4, PLA2G12B, FCRL1, IL3, DYNLT5, GRPR, ABCF1, SSBP1, CCSER2, KCNQ4, PTH, HSPBAP1, MTCL3, DEFA6, TAS2R41, WDR18, GAD2, GPR55, SRY, TPD52L3, USP9Y, PRDM9, SLC6A4, CRP, STRA6, CSF2, TPP1, AIPL1, SLC25A6, CCDC122, LZTR1, GABRQ, ABRA, KCNA7, MX1, TMX3, SLC4A8, ZBTB18, PSORS1C1, OR2B6, SPATA31F1, PEX5L, SP8, MYH7, FAM135B, ECHDC2, CYP1A1, OIT3, MCAT, APLP2, TRIM48, PNMA2, RFX6, EPB41L4A, ABTB1, KCNJ3, ERCC5, SUV39H2, TMEM209, HCRTR2, OR2W1, FBXO46, BTNL3, CTDSP2, SOCS5, TMEM231, ERICH4, AJAP1, CTRB1, SPTAN1, APOBEC3C, SULT4A1, KCNH6, AKT2, GTSF1, DIPK1C, CDH9, MIP, CROCC, CITED1, VRTN, BUB3, CDHR3, RXRG, LRRC3C, RAF1, SLC22A9, ZNF136, CCDC70, PFKP, CSF1, ANGPTL1, TNNI3K, DNAAF1, KCNJ8, PLA2G2F, DAZ2, SAMD7, CRK, ADD3, KRTAP12-2, LDLRAD3, IDO2, SULT1A4, PCDH20, STK32A, ZIM3, SEC14L3, PRKAG3, PLTP, GNGT1, PTPA, GALR1, RAB11FIP3, AP5Z1, LRRC15, RNASE11, PXDNL, DAXX, SLC18A1, GCOM1, PGLYRP4, TGM5, VWA3B, MAGEA8, OR8D2, PGBD3, MTMR10, CD302, PARP12, CNKSR2, PDYN, PAK5, C11orf86, OPRM1, LRRC72, CSMD3, PRAMEF8, ABCC12, GYPA, CP, NSUN5, LIPT1, HSP90AB1, PRRC2B, PRDM14, CASZ1, SELENBP1, C20orf173, KCNJ9, RFPL4B, HIGD1B, NLRP10, PPL, PGGT1B, RAP1GAP2, OR10G8, HJV, TSPY3, CR1L, NAPRT, LBX1, TTC21A, NDST1, IL17C, ENDOU, AGO3, RPL18A, RASIP1, ENDOD1, PSEN2, PALLD, RIMS2, OST4, HERC3, FOXE1, ATP6AP1, CLCN1, F2RL3, OR2V2, ECSCR, FGF22, ZNF322, RAI14, ZNF444, OR1G1, DYNC2I2, SAMTOR, BTG1, DAZL, PRAMEF2, MAGEB10, DBX2, IQCF5, CFHR2, TNFSF10, FERMT1, SLC27A3, GKN1, SGCG, ANXA5, PRSS37, MAGEB4, ERRFI1, MMP27, HCFC1R1, DHTKD1, LYZL6, SCARA5, SLC1A6, LCN15, MKRN1, VKORC1L1, PPP1R3B, TMCC3, LPL, ATXN3L, DPP10, IL36RN, ZNF154, HERC5, EFCAB13, SLC25A31, OR10J1, CLSTN1, SLCO1B1, CHMP1A, PTPN20, FOXA1, XAGE3, SPACA4, TPH1, NR1I2, SPAG9, KLF3, POTEG, CABS1, SLC35A4, TNP1, PLCZ1, NEURL4, SLC7A13, SERPINB5, INO80E, USP47, RAC1, OR2T5, NRG3, VMA21, C12orf42, APBB3, TEX28, DIO1, MYH6, MRPL41, KRT33B, MYOM3, EIF6, GAS2L3, LGALS13, CFAP61, MRPL53, RC3H1, DLGAP2, SERPINA7, DNAJC14, ENKUR, PPP1R2C, KRT20, COLEC10, SLC25A30, LIMA1, GRAMD1B, CALB1, GBP7, GCSAM, GINS4, TRIM64, GTPBP10, PARVA, ZNF697, SMR3B, OR2C3, SLC16A10, DZIP1L, OR1D5, LRATD2, PDHA2, BRINP2, SPSB1, LYSMD4, SERPINB2, NWD2, MYCBPAP, ITIH2, TMEM270, PIEZO2, SCML4, CLDN6, PHF19, PRAMEF10, ACVR1B, BARHL1, STAT4, GDF6, NDUFA11, NPY2R, PPP6C, ESF1, ADGRG1, LOXHD1, SMTN, DDX25, GPIHBP1, TMEM121B, GABARAPL1, KRT73, TMEM26, SMYD5, PRR5L, BPIFB4, KIAA0319, CCL22, CRYAB, SLC44A5, ROPN1B, MPZ, RIBC1, FTMT, TAT, TMEM39B, FNDC7, FNIP1, TACR3, FAM111B, DSCAM, H4C7, NRBP1, FXYD5, FBN2, FAXDC2, POLR1C, PM20D1, FBXW11, RCOR1, TAAR9, PDX1, ARL8A, IL9, FAM209B, ERICH6B, DYDC1, SETD6, DLEU7, TTLL10, ADAMTS20, C10orf67, TLX1, GPX6, TPM1, CPA2, ZCCHC13, ZNF629, RORC, ADGRG7, DCTN1, HEATR9, MRGPRX1, MMD2, EHD2, CALCA, CHCT1, SRCIN1, NPR1, FGF20, POLD3, WASHC1, ZC3H11D, OR51B4, KRTAP9-4, METTL21C, HOXD12, PCYT1B, STKLD1, RBBP9, C3orf52, LRFN2, TIMELESS, HS3ST4, GLP1R, C5orf47, CRYGC, DUSP3, TSGA10IP, DTWD2, SOX1, KNTC1, RFPL3, TAAR1, INSRR, FAM9A, AASDH, C12orf60, HAX1, KCNE5, MMP1, GRIN2B, WAC, SLC5A12, MATN3, SNRNP70, ZHX2, NSMCE4A, CNBD1, ZC3H11A, CHRNA3, MAGEB6, PAH, STRIP2, ADCY10, TYR, ZNF394, SLC17A8, TMEM237, TCF19, AMMECR1L, GPR27, FLOT2, TBCB, C8B, GAGE1, CHD7, GCG, CNTNAP2, TTC33, PSG3, SLC18A3, SLC25A14, SSX1, KRT27, PRR14L, CDC5L, DISP3, MAGEB18, CALHM4, MYH2, RP1, ZNF229, ZNF177, WDR87, DRD1, H2AC21, ZBTB16, MUL1, FGA, NCR2, GOLGA1, ZNF879, SLC35A1, CAPN11, SLCO1C1, PRR18, DEFB105B, SAA2, LENEP, SLC5A4, DHX57, ST8SIA4, TRPM1, MS4A15, NSA2, ATOH1, TAS2R16, MAEL, SMIM43, PRICKLE4, CCT8L2, GRAMD2A, IGFL2, INSM2, GGNBP2, RDH8, FBXO5, B4GALNT2, SH2D6, KIAA1328, CETN1, SERPINF1, PCDHGC4, CENATAC, PRELP, LPIN1, ABCG8, HEPACAM, SPANXA1, CLRN3, POTEM, DNAH12, DNAAF4, MAK16, OBSL1, ARID1A, SOX13, INTS15, GABRA4, PGGHG, ANKRD34B, CDC34, IPMK, GABRA6, CNGB3, KRTAP4-6, TCEAL1, S1PR5, HTR2C, SERPINI2, LRRC32, UBE2V1, NOP9, MBD6
